Source: Rummagene, which extracts columns of genes from supplementary tables. Genes are given as human symbols even where the study used another organism, and not in the table's order.

Genes (10): F7, F3, F10, F9, F8, ATP5PF, F12, F11, F5, F2
Column: v1.xml-Table_2-Unnamed_0; v2.xml-Table_2-Unnamed_0

Paper: PMC13628587
